Gene lists read by software from the paper's tables and supplementary files (Rummagene). Names were converted to human gene symbols, whatever the organism studied; row order is not kept.

Genes (192): ABCB8, ADA2, ADGRE2, AGBL4, AMZ2, ANKRD18A, ANKRD55, APBB1IP, ARL6IP1, ARX, ATP6V1C1, ATP6V1G1, BCAS4, C16orf96, C1QTNF9, C8orf58, CALCOCO2, CAPN3, CAV3, CC2D1B, CCDC157, CCDC182, CCDC198, CCDC77, CDH1, CEBPA, CNPY3, CNTF, CORT, CP, CXXC5, DCUN1D3, DIO2, DOK2, DOK6, DPP4, DRD5, EBF1, EDA, EMC7, ENPP6, ERI2, ERICH6B, F13B, FAM174A, FBN1, FBXO16, FCHSD2, FLYWCH2, FRMD3, GABARAPL2, GAGE12H, GALNS, GCNT7, GDI2, GNAT2, GNGT1, GNPTAB, GNPTG, GRB10, GSR, HBA2, HES5, HMOX1, HPGDS, HPS6, HRH4, HSFY1, HTR2B, IFNA10, IL5, IRAG1, IRF4, KDM4D, KLHDC10, KRTAP22-2, LRFN5, LRRC23, LRRK2, LYPD4, LYSET, MAGED1, MAP1A, MAP9, MBTPS1, MCOLN1, MLF1, MMP19, MPC1, MPDZ, MPEG1, MRGPRX3, MSANTD4, MTERF1, MYOC, NECAB1, NEK6, NKX6-1, NPW, NQO2, NSG2, OARD1, OR10G8, OR1J4, OR4Q3, OSR1, OSR2, PA2G4, PAOX, PCDHA1, PCDHA7, PDCD2L, PDE10A, PDE7A, PHEX, PIKFYVE, PLAAT2, PLIN5, PTBP3, PTCHD4, PWWP2B, RABL3, RAD54L2, RBM20, RBP5, RDH14, REG3A, RHBDL1, RNF113B, RNF152, SCGB2A2, SEC24C, SERPINA3, SH3BP5, SH3GL2, SH3YL1, SIGLEC14, SLC1A1, SLC26A9, SLC8B1, SMIM9, SMPD3, SNX13, SPDYA, SPRED2, SRA1, SRGAP2, SSTR3, STAG1, TAC3, TAF1L, TIPE1, TLCD2, TMEM185B, TMEM9, TMPRSS11D, TMPRSS6, TMSB4Y, TRIM48, TSC2, TSPY3, TYW3, UBE2F, UBE3C, UBTFL1, UGT1A10, UNC13A, USP18, VGLL2, VIL1, VPS11, VPS16, VPS18, VPS33A, VPS39, VPS41, VSX1, WDR7, WDR87, WDR88, WFDC11, XKR3, XPNPEP3, ZFP36, ZMYM3, ZNF10, ZNF275, ZNF426, ZNF549, ZNF765, ZP2, ZSCAN5B
Column: 41467_2022_33025_MOESM4_ESM.xlsx-Sheet1-Supplementary_Table_1a_Hits_from_the_first_round_of_sorting_log2_FC_1_FDR_0_01
Caption: screen in HEK293 cells. First, we generated a reporter cell line stably expressing both GFP-RNF**1**  Supplementary Data 1

Genes (27): ATP6AP1, ATP6AP2, ATP6V0B, ATP6V0C, ATP6V0D1, ATP6V1A, ATP6V1B2, ATP6V1C1, ATP6V1D, ATP6V1G1, BIRC6, BRI3BP, CARMIL1, EMC7, GAS1, GNPTAB, KCNN1, LYSET, MBTPS1, OAZ2, OR5B12, RNASEK, RNF152, SSTR3, UBE3C, VMA21, WDR7
Column: 41467_2022_33025_MOESM4_ESM.xlsx-Sheet2-Supplementary_Table_1b_Hits_from_the_second_round_of_sorting_log2_FC_1_FDR_0_01
Caption: screen in HEK293 cells. First, we generated a reporter cell line stably expressing both GFP-RNF**1**  Supplementary Data 1

Genes (204): ABCA8, ABCB6, ADAMTS17, ADAMTS18, ADGRF4, AMDHD2, AMOT, ANKRD12, APOE, APOLD1, ARC, BEX1, BHLHE40, BLVRB, BOLA2, BRI3, CACNG8, CALHM5, CCBE1, CCDC69, CCDC86, CCN3, CD151, CD44, CD63, CDH7, CDK18, CDKN2B, CHMP2A, CILP2, CLCN7, CLDN7, CNOT3, COL12A1, COL4A1, CPXM1, CTSA, CTU1, CYBRD1, CYP4X1, DDIT3, DERPC, DHRS2, DLX2, DNAH17, EFNB2, EMILIN2, ENO2, ENPEP, ENPP2, EPN1, ERVK3-1, ETFB, FABP5, FADS2, FBN1, FIZ1, FLCN, FLG, FOXQ1, FSTL1, FTL, G0S2, GADD45B, GAS2L3, GLA, GLMP, GMPR, GNPDA1, GPNMB, GPR50, HEXA, HEXB, HMOX1, HNF1B, HOXA10, HOXA11, HOXA13, HRK, HS1BP3, HSPA1A, HSPB8, HSPBP1, HTATIP2, IDI1, IFI30, IL6R, INSIG1, ISOC2, ITPRIPL1, JUP, KCTD12, KIFC3, KRT19, LDLR, LGR5, LIPG, LPIN1, LRATD1, LSS, LYSET, MCAM, MCOLN3, MEX3A, MICB, MMP14, MOXD1, MRC2, MSMO1, MT1X, MYOM2, MZF1, NAT14, NCR3LG1, NEFM, NEU1, NLRC5, NPC2, NPEPL1, PCDHAC2, PDP1, PFKFB2, PGAP4, PHLDA2, PNPLA4, POLD1, PPL, PPM1H, PPP1R12C, PPP1R14B, PPP1R15A, PPP6R1, PRKX, PRXL2A, PSMD5, PTGER2, PUDP, PYCR3, QPRT, RAB29, RAP2B, RASIP1, RDH13, RFPL4A, RNF213, RPL28, RPS5, RRAGC, RRAGD, RTN4RL2, RUNX3, SARM1, SAT1, SCARF2, SCD, SEMA6B, SHROOM2, SLC16A13, SLC2A3, SLC30A3, SNX30, SPHK1, SPINT1, SREBF1, STARD4, STRA6, STS, STX3, SUSD5, SVEP1, THBS1, TMT1A, TNC, TNFRSF10A, TP53INP2, TRERF1, TRIB3, TRIM28, TSC22D3, TSEN34, U2AF2, UAP1L1, UBE2M, UBE2S, WWC3, YPEL3, ZBTB45, ZNF134, ZNF324, ZNF324B, ZNF414, ZNF444, ZNF446, ZNF514, ZNF532, ZNF569, ZNF579, ZNF581, ZNF584, ZNF628, ZNF736, ZNF787, ZNF83, ZNF865
Column: 41467_2022_33025_MOESM5_ESM.xlsx-Sheet2-SYMBOL
Caption: RNA-seq data generated from this study has been uploaded to NCBI with accession code GSE**2**  Supplementary Data 2

Genes (23): ABCB6, BRI3, CD63, CLCN7, CTSA, CYBRD1, ENPEP, FABP5, FLCN, FTL, GLA, GLMP, HEXA, HEXB, IFI30, LDLR, MCOLN3, NEU1, NPC2, RRAGC, SLC30A3, STS, STX3
Column: 41467_2022_33025_MOESM5_ESM.xlsx-Volcano-GO_0005764
Caption: RNA-seq data generated from this study has been uploaded to NCBI with accession code GSE**2**  Supplementary Data 2

Genes (18): ABCA8, APOE, FABP5, FADS2, HEXB, IDI1, INSIG1, LDLR, LIPG, LPIN1, LSS, MSMO1, PGAP4, SCD, SPHK1, SREBF1, STARD4, TRIB3
Column: 41467_2022_33025_MOESM5_ESM.xlsx-Volcano-GO_0008610
Caption: RNA-seq data generated from this study has been uploaded to NCBI with accession code GSE**2**  Supplementary Data 2

Genes (24): ABCB6, BRI3, CD63, CLCN7, CTSA, CYBRD1, ENPEP, FABP5, FLCN, FTL, GLA, GLMP, HEXA, HEXB, IFI30, LDLR, MCOLN3, NEU1, NPC2, RRAGC, RRAGD, SLC30A3, STS, STX3
Column: 41467_2022_33025_MOESM5_ESM.xlsx-Volcano-Lysosome
Caption: RNA-seq data generated from this study has been uploaded to NCBI with accession code GSE**2**  Supplementary Data 2

Genes (26): ABCA8, APOE, DDIT3, ENO2, ETFB, FABP5, FADS2, FLCN, HEXB, IDI1, LDLR, LIPG, LPIN1, LSS, MOXD1, MSMO1, NPC2, PFKFB2, PGAP4, PHLDA2, PYCR3, SCD, SPHK1, SREBF1, STARD4, TRIB3
Column: 41467_2022_33025_MOESM5_ESM.xlsx-Volcano-Lipid
Caption: RNA-seq data generated from this study has been uploaded to NCBI with accession code GSE**2**  Supplementary Data 2

Genes (28): AMOT, APOE, APOLD1, CCBE1, CCN3, COL4A1, DDIT3, EFNB2, ENPEP, ENPP2, EPN1, GPNMB, HMOX1, HOXA13, HTATIP2, IL6R, JUP, LDLR, MCAM, MMP14, PRKX, RASIP1, RNF213, SAT1, SPHK1, SPINT1, STRA6, THBS1
Column: 41467_2022_33025_MOESM5_ESM.xlsx-Volcano-Blood
Caption: RNA-seq data generated from this study has been uploaded to NCBI with accession code GSE**2**  Supplementary Data 2

Genes (2429): A2M, AAMDC, AAMP, AAR2, AARS1, AARSD1, AASDHPPT, ABCF1, ABHD10, ABHD14B, ABR, ABRACL, ACAA1, ACAA2, ACACA, ACAT1, ACAT2, ACBD3, ACE, ACIN1, ACLY, ACO1, ACO2, ACOT13, ACOT2, ACOT7, ACP1, ACTA2, ACTG1, ACTL6A, ACTN1, ACTN2, ACTN3, ACTN4, ACTR10, ACTR1A, ACTR1B, ACTR2, ACTR3, ACY1, ACYP1, ADAM10, ADAM15, ADAM17, ADAM9, ADAMTS1, ADAMTS2, ADAMTS5, ADAMTS8, ADD1, ADGRG6, ADGRL2, ADGRL3, ADH5, ADI1, ADISSP, ADK, ADO, ADPRS, ADRM1, ADSL, ADSS2, AFDN, AFG3L2, AFM, AGFG1, AGL, AGO1, AGO2, AGRN, AHCY, AHCYL1, AHNAK, AHSA1, AIDA, AIF1L, AIMP1, AIMP2, AIP, AK1, AK2, AK3, AKAP12, AKR1A1, AKR1B1, AKR7A2, ALAD, ALCAM, ALDH16A1, ALDH18A1, ALDH1A2, ALDH2, ALDH5A1, ALDH7A1, ALDH9A1, ALDOA, ALDOC, ALYREF, AMPD2, AMZ2, ANAPC1, ANKFY1, ANKMY2, ANOS1, ANP32A, ANP32B, ANP32E, ANTXR1, ANXA1, ANXA11, ANXA2, ANXA5, ANXA7, AOC3, AP1B1, AP1G1, AP1M1, AP1M2, AP1S1, AP1S2, AP2A1, AP2A2, AP2B1, AP2M1, AP2S1, APEH, APEX1, API5, APIP, APLP1, APLP2, APOA4, APOB, APOC3, APOD, APOE, APP, APPL1, APRT, AQR, ARCN1, ARF1, ARF3, ARF4, ARF5, ARF6, ARHGAP1, ARHGAP17, ARHGDIA, ARIH2, ARL2, ARL2BP, ARL3, ARMC10, ARMCX3, ARPC1A, ARPC1B, ARPC2, ARPC3, ARPC4, ARPC5, ARPC5L, ARPIN, ARPP19, ARRDC1, ARSA, ARSB, AS3MT, ASAH1, ASB9, ASF1A, ASF1B, ASL, ASNS, ASRGL1, ATF6, ATG3, ATG5, ATIC, ATP1A1, ATP5F1A, ATP5F1B, ATP5F1D, ATP6AP1, ATP6AP2, ATP6V1B2, ATP6V1C1, ATP6V1D, ATP6V1E1, ATP6V1G1, ATPAF1, ATRN, ATXN10, ATXN7L3B, B2M, B3GALT6, B3GAT3, B3GNT5, B4GALNT3, B4GALT1, B4GALT4, B4GAT1, BABAM2, BAG2, BAG5, BAG6, BASP1, BAX, BCAS2, BCAT1, BCAT2, BCCIP, BCLAF1, BDH2, BID, BKGD, BLMH, BLOC1S2, BLVRA, BLVRB, BMP1, BMP2, BMP3, BMP6, BMP7, BMP8B, BOLA2, BORCS5, BPNT1, BPNT2, BRCC3, BROX, BSG, BTAF1, BTD, BTF3, BTF3L4, BTN2A1, BUB3, BUD31, BYSL, BZW1, BZW2, C11orf68, C12orf57, C15orf40, C19orf25, C1QBP, C1QL1, C1QL4, C1R, C1orf50, C1orf56, C2orf76, C3, C4A, C5, C6, C6orf120, CA11, CA12, CA2, CAB39, CACHD1, CACYBP, CAD, CADM1, CADM4, CALD1, CALM2, CALR, CALU, CAMK1, CAMK2D, CAND1, CANT1, CANX, CAP1, CAP2, CAPN2, CAPNS1, CAPRIN1, CAPZA1, CAPZA2, CAPZB, CARS1, CASK, CASP3, CASP7, CAST, CAT, CBFB, CBR1, CBR3, CBX1, CBX3, CBX5, CC2D1A, CCAR2, CCDC124, CCDC126, CCDC134, CCDC25, CCDC43, CCN1, CCNC, CCS, CCT2, CCT3, CCT4, CCT5, CCT6A, CCT6B, CCT7, CCT8, CD109, CD276, CD2AP, CD2BP2, CD44, CD58, CD59, CD63, CD81, CD9, CDC123, CDC37, CDC42, CDC5L, CDH11, CDH2, CDH20, CDH3, CDH4, CDH6, CDH7, CDHR1, CDK1, CDK11A, CDK2, CDK3, CDK5, CDK7, CDKN2A, CDON, CDV3, CEL, CELSR1, CEP43, CETN2, CETN3, CFAP20, CFAP298, CFI, CFL1, CFL2, CGREF1, CHAC2, CHCHD2, CHCHD4, CHD3, CHID1, CHLSN, CHM, CHMP1A, CHMP1B, CHMP2A, CHMP3, CHMP4A, CHMP4B, CHMP5, CHORDC1, CHPF, CHRAC1, CHRD, CHST10, CHST11, CHST14, CHST3, CHSY1, CHSY3, CIAO2B, CIAPIN1, CILP2, CIRBP, CKAP5, CKB, CKMT1A, CLASP1, CLEC3B, CLIC1, CLIC4, CLIP1, CLN5, CLNS1A, CLPP, CLSTN1, CLSTN2, CLSTN3, CLTA, CLTC, CLU, CLUH, CMAS, CMBL, CMPK1, CNBD2, CNDP2, CNN3, CNOT1, CNOT3, CNOT7, CNOT9, CNPY2, CNPY3, COA6, COCH, COG5, COL12A1, COL14A1, COL18A1, COL21A1, COL2A1, COL4A1, COL4A2, COL5A1, COL6A1, COL6A2, COLGALT1, COMMD1, COMMD10, COMMD3, COMMD4, COMMD7, COMMD8, COMMD9, COPA, COPB1, COPB2, COPE, COPG1, COPG2, COPS2, COPS3, COPS4, COPS5, COPS6, COPS7A, COPS7B, COPS8, COPS9, COPZ1, CORO1A, CORO1C, CORO7, COTL1, COX5A, COX5B, CP, CPA4, CPD, CPE, CPNE3, CPOX, CPPED1, CPSF1, CPSF2, CPSF3, CPSF7, CPVL, CRABP2, CRIP2, CRK, CRKL, CRLF1, CRLF3, CRTAC1, CRTAP, CRYZ, CS, CSDE1, CSE1L, CSF1, CSK, CSNK1A1, CSRP1, CSRP2, CST3, CSTB, CSTF1, CSTF2T, CSTF3, CTBS, CTNNA1, CTNNA3, CTNNB1, CTPS1, CTSA, CTSB, CTSH, CTSL, CTSV, CTSZ, CTTN, CUL1, CUL2, CUL3, CUL4A, CUL4B, CUL5, CUL7, CUTA, CUTC, CWC27, CXCL16, CYCS, CYFIP1, CYRIA, CYRIB, CZIB, DAG1, DARS1, DBN1, DBNL, DCAF1, DCAF7, DCK, DCPH1, DCPS, DCTN1, DCTN2, DCTN3, DCTN4, DCTN6, DCTPP1, DCUN1D1, DCXR, DDAH1, DDAH2, DDB1, DDB2, DDI2, DDRGK1, DDTL, DDX1, DDX17, DDX19A, DDX21, DDX23, DDX39A, DDX39B, DDX3Y, DDX42, DDX46, DDX6, DEK, DENR, DERA, DES, DFFA, DHFR, DHPS, DHRS11, DHX15, DHX16, DHX29, DHX30, DHX36, DHX40, DHX9, DIABLO, DIAPH1, DIP2B, DIS3, DKC1, DLD, DLG1, DLST, DNAAF5, DNAJA1, DNAJA2, DNAJB1, DNAJB11, DNAJC10, DNAJC2, DNAJC7, DNAJC8, DNAJC9, DNASE1L2, DNASE2, DNM1L, DNM2, DNMT1, DNPEP, DNPH1, DOHH, DPF2, DPH2, DPH5, DPP3, DPP9, DPYSL3, DR1, DRAP1, DRAXIN, DRG1, DRG2, DSC2, DSG2, DSTN, DTD1, DTYMK, DUSP3, DUSP5, DUT, DXO, DYNC1H1, DYNC1I2, DYNC1LI1, DYNC1LI2, ECD, ECH1, ECHS1, ECI1, ECM1, ECPAS, EDARADD, EDC4, EDF1, EDIL3, EEA1, EEF1A1, EEF1A2, EEF1B2, EEF1D, EEF1E1, EEF1G, EEF2, EFCAB14, EFEMP1, EFHD1, EFHD2, EFL1, EFNA3, EFNA5, EFNB1, EFNB2, EFTUD2, EGFLAM, EIF1, EIF1AD, EIF1AX, EIF2A, EIF2AK2, EIF2B1, EIF2B2, EIF2B3, EIF2B5, EIF2S1, EIF2S2, EIF2S3, EIF2S3B, EIF3A, EIF3B, EIF3C, EIF3E, EIF3F, EIF3G, EIF3H, EIF3I, EIF3J, EIF3K, EIF3M, EIF4A1, EIF4A2, EIF4A3, EIF4B, EIF4EBP1, EIF4G1, EIF4G3, EIF4H, EIF5, EIF5A, EIF5A2, EIF5B, EIF6, ELAC2, ELAVL1, ELOB, ELOC, ELP1, ELP2, ELP3, EMD, EMG1, EMILIN2, EML4, ENO1, ENO2, ENO3, ENOPH1, ENOSF1, ENPP1, ENPP2, ENPP4, ENSA, EPB41L2, EPB41L3, EPCAM, EPDR1, EPHA10, EPHA2, EPHA3, EPHA4, EPHA5, EPHA6, EPHA7, EPHB2, EPPK1, EPRS1, EPS15, EPS15L1, ERAP1, ERAP2, ERBB4, ERO1A, ERP29, ERP44, ERVMER34-1, ESD, ESYT1, ETF1, ETFA, ETFB, EXOC2, EXOSC2, EXOSC4, EXOSC5, EXOSC6, EXOSC7, EXOSC8, EXT1, EXT2, EXTL2, EZR, F10, F5, FABP5, FAF1, FAH, FAHD1, FAHD2A, FAM107B, FAM169A, FAM171A2, FAM20B, FAM20C, FAM3A, FAM3C, FAM47E, FAM50A, FANCD2, FANCI, FARSA, FAS, FASN, FAT4, FAU, FBLN1, FBN1, FBN2, FBXO22, FDFT1, FDPS, FDX1, FEN1, FERMT2, FGFBP3, FGFR1, FH, FHL1, FIGNL1, FKBP14, FKBP1A, FKBP2, FKBP3, FKBP4, FKBP5, FKBP7, FKRP, FLAD1, FLII, FLNA, FLNB, FLOT1, FLRT2, FLRT3, FLT1, FN1, FNTA, FOCAD, FOXRED2, FREM2, FSCN1, FSD1, FSTL1, FSTL4, FTH1, FTO, FTSJ3, FUCA1, FUCA2, FURIN, FUS, FXN, FXR1, G3BP1, G3BP2, G6PD, GAA, GABARAPL2, GALK1, GALM, GALNS, GALNT16, GALNT2, GALNT7, GAMT, GANAB, GAPDH, GAPVD1, GART, GAS6, GATD1, GATD3, GBA1, GCFC2, GCLC, GCN1, GCNT1, GCSH, GDF11, GDF15, GDI1, GDI2, GEMIN5, GET3, GET4, GFAP, GFPT1, GFUS, GGCT, GGH, GID8, GINS1, GINS2, GINS3, GINS4, GIPC1, GLA, GLB1, GLG1, GLO1, GLOD4, GLRX3, GLUD1, GM2A, GMDS, GMFB, GMNN, GMPPA, GMPS, GNAI2, GNAI3, GNAQ, GNAS, GNB2, GNL1, GNPDA1, GNPDA2, GNPNAT1, GNPTG, GNS, GOLIM4, GOLM1, GON7, GOPC, GOT1, GOT2, GP2, GPC1, GPC3, GPC4, GPC6, GPHN, GPI, GPLD1, GPS1, GPX1, GPX3, GRB2, GRHPR, GRIPAP1, GRN, GRPEL1, GRSF1, GRWD1, GSK3A, GSKIP, GSN, GSPT1, GSR, GSS, GSTK1, GSTM2, GSTM3, GSTO1, GSTP1, GSTZ1, GTF2A1, GTF3C4, GUK1, GUSB, GYG1, GYS1, H1-1, H1-10, H1-2, H2AC12, H2AC21, H2AX, H2AZ2, H2BC3, H2BC9, H3C15, H4C1, HADH, HAGH, HARS1, HAT1, HAUS2, HBA1, HBB, HBG1, HBS1L, HCFC1, HDAC2, HDDC2, HDDC3, HDGF, HDGFL2, HDGFL3, HDHD2, HDLBP, HEATR3, HEBP1, HEBP2, HECTD1, HECTD3, HEG1, HEXA, HEXB, HGFAC, HIBADH, HIBCH, HINT2, HK1, HK2, HK3, HKDC1, HLA-B, HMBS, HMCN1, HMGA1, HMGA2, HMGB1, HMGB2, HMGB3, HMGCS1, HMGN1, HMGN3, HMGN5, HNRNPA1L2, HNRNPA2B1, HNRNPA3, HNRNPAB, HNRNPC, HNRNPCL2, HNRNPCL4, HNRNPD, HNRNPF, HNRNPH2, HNRNPK, HNRNPM, HNRNPR, HNRNPU, HNRNPUL2, HOOK3, HP, HP1BP3, HPF1, HPRT1, HS1BP3, HS3ST3B1, HS3ST6, HS6ST1, HS6ST2, HSD17B10, HSD17B4, HSP90AA1, HSP90AB1, HSP90B1, HSPA13, HSPA14, HSPA1B, HSPA1L, HSPA2, HSPA4, HSPA4L, HSPA5, HSPA8, HSPA9, HSPB1, HSPBP1, HSPD1, HSPE1, HSPG2, HSPH1, HTATSF1, HTRA1, HTRA2, HUWE1, HYI, HYOU1, HYPK, IARS1, IARS2, IDE, IDH1, IDH2, IDH3A, IDI1, IDS, IFT172, IFT22, IFT25, IFT27, IGF2BP3, IGF2R, IGFBP2, IGFBP5, IGFBP6, IGFBP7, IGFBPL1, IGLL5, IGSF8, IL1RAP, ILF2, ILF3, ILKAP, IMPA1, IMPDH1, IMPDH2, INA, INPP4A, IPO11, IPO4, IPO5, IPO7, IPO8, IPO9, IQGAP1, IREB2, ISOC1, ISOC2, IST1, ISYNA1, ITFG1, ITGAV, ITGB1, ITIH1, ITIH2, ITIH3, ITM2B, ITPA, JAG1, JAM3, JMJD6, JMJD8, JPT1, JPT2, KARS1, KCTD12, KDM1A, KHDRBS1, KHSRP, KIAA0319L, KIF18A, KIF23, KIF2A, KIF5A, KIF5B, KIF5C, KIFBP, KNTC1, KPNA2, KPNA3, KPNA4, KPNA5, KPNA6, KPNB1, KTN1, KXD1, KYAT3, L3HYPDH, LACTB2, LAMA1, LAMA4, LAMA5, LAMB1, LAMB2, LAMC1, LAMP1, LAMP2, LAMTOR3, LANCL1, LANCL2, LAP3, LARP7, LARS1, LASP1, LCMT1, LDHA, LDHB, LEO1, LFNG, LGALS1, LGALS3, LGALS3BP, LGALSL, LGMN, LIMS1, LIN7B, LIN7C, LIPA, LLGL1, LMAN1, LMAN2, LMCD1, LMNA, LMNB1, LMNB2, LONP1, LOXL2, LRG1, LRP11, LRP2, LRP4, LRP5, LRP6, LRPPRC, LRRC47, LRRC59, LRRFIP1, LSM1, LSM12, LSM3, LSM4, LSM8, LSR, LTBP1, LTBP3, LTBP4, LTV1, LUC7L, LUC7L2, LUC7L3, LUM, LXN, LYAR, LYPLA1, LYPLA2, LYPLAL1, LYZ, LZIC, LZTFL1, M6PR, MACF1, MACROH2A1, MACROH2A2, MAD2L1, MAEA, MAGED2, MAGOH, MALT1, MAN1A1, MAN2A1, MAN2A2, MAN2B1, MANBA, MANEA, MANEAL, MANF, MANSC1, MAP1A, MAP1B, MAP2K1, MAP4, MAP7D1, MAPDA, MAPK1, MAPK10, MAPK12, MAPK14, MAPK8IP3, MAPRE1, MAPRE3, MARCKS, MARCKSL1, MAT2A, MAT2B, MATN2, MATN3, MATR3, MAX, MBTPS1, MCAM, MCFD2, MCM2, MCM3, MCM4, MCM5, MCM6, MCM7, MCMBP, MCTS1, MDC1, MDH1, MDH2, MED18, MED20, MESD, MET, METRN, METRNL, MFGE8, MGAM, MGAT1, MGAT2, MGAT5, MIA3, MICA, MICALL2, MIEN1, MIF4GD, MINDY3, MINK1, MINPP1, MIOS, MITD1, MIX23, MKI67, MLEC, MMP10, MMP2, MMP3, MMS19, MOB1B, MOB4, MOGS, MON2, MORF4L2, MOV10, MOXD1, MPG, MPI, MRC2, MRE11, MRGBP, MRI1, MRPL12, MRPS28, MRRF, MRTO4, MSH2, MSH6, MSI2, MSN, MSRA, MTAP, MTHFD1, MTHFD2, MTHFS, MTPN, MTR, MTREX, MVB12A, MVD, MYBBP1A, MYCBP, MYDGF, MYG1, MYH10, MYH9, MYL12A, MYL6, MYL6B, MYO6, NAA10, NAA15, NAA20, NAA25, NAA40, NAA50, NACA, NADK, NAE1, NAGA, NAGK, NAGLU, NAMPT, NANP, NANS, NAP1L1, NAP1L4, NAPA, NAPG, NAPRT, NARS1, NASP, NAXE, NCAM1, NCAPD2, NCAPG, NCAPH, NCBP1, NCKAP1, NCOA4, NCR3LG1, NCS1, NCSTN, NDUFS3, NDUFS6, NDUFV2, NECTIN2, NEDD4, NEDD4L, NELFCD, NELL2, NENF, NEO1, NEU1, NFATC2IP, NFU1, NFYB, NFYC, NHERF1, NHLRC2, NHP2, NIBAN2, NID1, NID2, NIF3L1, NIPSNAP2, NIPSNAP3A, NIT2, NLE1, NLGN1, NLGN2, NLGN4X, NLN, NME1, NME2, NME3, NMT1, NOMO1, NOMO3, NONO, NOP2, NOP56, NPEPPS, NPM1, NPM3, NPNT, NPTX1, NPTX2, NPTXR, NQO2, NR2C2AP, NRAS, NRCAM, NRDC, NRN1, NRP1, NRP2, NSF, NSFL1C, NSMCE1, NSUN2, NT5C, NT5DC1, NTMT1, NTN1, NUCB1, NUCB2, NUCKS1, NUCLEOLIN, NUDC, NUDCD1, NUDCD2, NUDCD3, NUDT1, NUDT16, NUDT16L1, NUDT2, NUDT21, NUDT3, NUDT4, NUDT5, NUDT9, NUMA1, NUP205, NUP43, NUP93, NUTF2, NXN, OAF, OAT, OCLN, OGA, OGDH, OGFR, OGT, OIP5, OLA1, OLFM1, OLFM2, OS9, OSBP, OSBPL1A, OSMR, OSTF1, OTUB1, OTUD6B, OVCA2, OXCT1, OXR1, P3H1, P4HB, PA2G4, PAAF1, PABPC1, PABPC4, PABPN1, PAFAH1B1, PAFAH1B2, PAFAH1B3, PAICS, PAIP1, PAIP2, PAM, PAPLN, PAPOLA, PARK7, PARP1, PARVA, PAWR, PAXBP1, PBDC1, PBK, PCBP1, PCBP2, PCDH17, PCDH7, PCDH9, PCDHB2, PCDHB8, PCDHGA11, PCDHGC3, PCMT1, PCNA, PCNP, PCOLCE, PCOLCE2, PCSK1, PCSK1N, PCSK5, PCSK6, PCYT1A, PCYT2, PDAP1, PDCD10, PDCD4, PDCD5, PDCD6IP, PDCL3, PDE5A, PDE6D, PDGFA, PDGFC, PDGFD, PDGFRL, PDIA3, PDIA4, PDIA6, PDLIM1, PDRG1, PDS5A, PDXK, PDXP, PDZD11, PEA15, PEBP1, PEF1, PEG10, PELO, PEPD, PEX19, PFAS, PFDN1, PFDN2, PFDN4, PFDN5, PFDN6, PFKL, PFKM, PFKP, PFN1, PFN2, PGAM1, PGD, PGGT1B, PGK1, PGLS, PGM1, PGP, PGRMC1, PHAX, PHGDH, PHKA1, PHKG2, PHPT1, PIN1, PIN4, PIP, PIP4K2C, PIR, PITHD1, PITPNA, PITPNB, PITRM1, PKM, PLA2G15, PLAT, PLBD2, PLCB3, PLCG1, PLD3, PLIN3, PLOD1, PLOD2, PLOD3, PLP2, PLPBP, PLSCR3, PLTP, PLXDC2, PLXNB2, PMF1, PMPCB, PMVK, PNKP, PNN, PNP, PNPO, PNPT1, POFUT1, POGLUT2, POLA1, POLDIP2, POLE3, POLR1A, POLR1C, POLR2C, POLR2D, POLR2E, POLR2G, POLR2H, POLR2M, POP1, POP7, PPA1, PPAT, PPCDC, PPIA, PPIB, PPIC, PPID, PPIE, PPIF, PPIH, PPIL1, PPIL3, PPIL4, PPM1A, PPM1B, PPM1F, PPM1G, PPM1L, PPME1, PPP1CA, PPP1CC, PPP1R14B, PPP1R2, PPP1R7, PPP2CA, PPP2R1A, PPP2R1B, PPP2R2A, PPP2R2D, PPP2R5D, PPP3CA, PPP3CB, PPP3CC, PPP3R1, PPP4C, PPP4R1, PPP4R3A, PPP5C, PPP6C, PPT1, PRDX1, PRDX2, PRDX3, PRDX4, PRDX5, PRDX6, PREP, PRIM1, PRIM2, PRKACA, PRKACB, PRKAR1A, PRKAR2A, PRKAR2B, PRKCSH, PRKDC, PRMT1, PRMT6, PROCR, PROS1, PRPF19, PRPF8, PRPH, PRPS2, PRPSAP1, PRPSAP2, PRRC2A, PRSS2, PRSS23, PRSS3, PRSS35, PRUNE1, PSAP, PSAT1, PSIP1, PSMA1, PSMA2, PSMA3, PSMA4, PSMA5, PSMA6, PSMA7, PSMA8, PSMB1, PSMB2, PSMB3, PSMB4, PSMB5, PSMB6, PSMB7, PSMC1, PSMC2, PSMC3, PSMC4, PSMC5, PSMC6, PSMD1, PSMD10, PSMD11, PSMD12, PSMD13, PSMD14, PSMD2, PSMD4, PSMD6, PSMD7, PSMD8, PSMD9, PSME1, PSME2, PSME3, PSME3IP1, PSME4, PSMF1, PSMG1, PSMG3, PSPH, PTBP1, PTGFRN, PTK7, PTMA, PTMS, PTPA, PTPRF, PTPRG, PTPRJ, PTPRK, PTPRM, PTPRS, PTPRU, PTRHD1, PUDP, PUF60, PURA, PURB, PUS1, PUS7, PVR, PWP2, PXDN, PYGB, PYGL, PYM1, QDPR, QNG1, QPCT, QPCTL, QSOX1, QSOX2, QTRT1, QTRT2, RAB10, RAB11B, RAB14, RAB18, RAB1A, RAB23, RAB2A, RAB2B, RAB34, RAB35, RAB3B, RAB4A, RAB4B, RAB5C, RAB6A, RAB7A, RAB8A, RAB9A, RABEP1, RABEPK, RABGAP1, RABGGTA, RABGGTB, RAC1, RAC3, RACK1, RAD1, RAD23A, RAD23B, RAD50, RALB, RALY, RAN, RANBP1, RANBP9, RANGAP1, RANGRF, RAP1A, RAP1GDS1, RAP2B, RAP2C, RARS1, RBBP4, RBBP7, RBBP9, RBM12, RBM17, RBM8A, RBMX, RBP4, RCC1, RCC2, RCN1, RCN2, RDX, REEP6, RELCH, REPS1, REXO2, RGS10, RIDA, RIMOC1, RING1, RMDN3, RNASET2, RNF14, RNF20, RNH1, RNMT, RO60, ROBO1, ROBO2, ROCK1, ROCK2, ROR1, RP2, RPA2, RPA3, RPAP3, RPIA, RPL10, RPL10A, RPL11, RPL12, RPL13, RPL14, RPL15, RPL17, RPL18, RPL21, RPL22, RPL23, RPL23A, RPL24, RPL26, RPL26L1, RPL27, RPL27A, RPL29, RPL3, RPL30, RPL31, RPL32, RPL34, RPL35, RPL35A, RPL36, RPL4, RPL5, RPL6, RPL7, RPL7A, RPL8, RPL9, RPLP0, RPLP1, RPLP2, RPN1, RPN2, RPP30, RPRD1A, RPRD1B, RPS10, RPS11, RPS12, RPS13, RPS14, RPS15, RPS15A, RPS16, RPS17, RPS18, RPS19, RPS2, RPS20, RPS23, RPS24, RPS25, RPS26, RPS28, RPS3, RPS3A, RPS4X, RPS4Y1, RPS4Y2, RPS5, RPS6, RPS7, RPS8, RPS9, RPSA, RRAGC, RRAS2, RRBP1, RRM1, RRM2, RRM2B, RRP9, RSF1, RSL24D1, RSU1, RTCA, RTCB, RTF2, RTN3, RTN4R, RTRAF, RUVBL1, RUVBL2, RWDD1, S100A11, SAAL1, SAE1, SAFB, SAFB2, SAP18, SAP30BP, SAR1A, SARNP, SART1, SATB2, SBDS, SCAF4, SCGN, SCIN, SCLY, SCP2, SCPEP1, SCRN1, SCRN3, SDC4, SDCBP, SDF2L1, SDF4, SDHB, SDSL, SEC13, SEC22B, SEC23A, SEC23B, SEC24C, SEC31A, SEH1L, SELENBP1, SELENOF, SELENOH, SELENOP, SEMA3C, SEMA3D, SEMA4C, SEMA4D, SEMA6A, SEMA6D, SEMA7A, SENP8, SEPHS1, SEPHS2, SERBP1, SERPINA7, SERPINB1, SERPINB6, SERPINB8, SERPINB9, SERPINC1, SERPINE2, SERPINF1, SERPING1, SERPINH1, SERPINI1, SESN2, SET, SETD7, SEZ6L2, SF1, SF3A1, SF3A3, SF3B1, SF3B2, SF3B3, SF3B4, SF3B6, SFN, SFPQ, SGCE, SGSH, SGTA, SGTB, SH3BGRL, SHMT1, SHMT2, SHPK, SHTN1, SIL1, SIRPA, SKIC2, SKIC3, SKIC8, SKP1, SLC12A2, SLC16A1, SLC1A5, SLC38A10, SLC39A10, SLC3A2, SLC44A2, SLC4A1AP, SLIT2, SMAP1, SMARCA4, SMARCB1, SMARCC2, SMARCE1, SMC1A, SMC2, SMC3, SMC4, SMCHD1, SMNDC1, SMOC1, SMPDL3B, SMS, SMU1, SMYD5, SNAP23, SNAP91, SNAPIN, SND1, SNF8, SNRNP200, SNRNP70, SNRPA, SNRPA1, SNRPB, SNRPB2, SNRPD1, SNRPD2, SNRPD3, SNTB2, SNW1, SNX12, SNX2, SNX3, SNX5, SNX6, SNX9, SOD1, SOD2, SORD, SORT1, SPAG7, SPAG9, SPARC, SPART, SPC24, SPC25, SPEN, SPIN1, SPON1, SPR, SPRYD4, SPTAN1, SPTB, SPTBN1, SPTBN2, SRA1, SRI, SRM, SRP14, SRP19, SRPK1, SRPK2, SRPX, SRR, SRRM2, SRRT, SRSF1, SRSF10, SRSF11, SRSF12, SRSF2, SRSF3, SRSF5, SRSF6, SRSF7, SRSF8, SRSF9, SSB, SSBP1, SSRP1, SSU72, ST13, ST3GAL4, ST3GAL6, STAG2, STAT1, STAT3, STAU1, STC2, STEEP1, STK24, STK25, STK3, STMN1, STMN2, STMN4, STRAP, STUB1, STX12, STX7, SUB1, SUCO, SULT1A2, SULT1A4, SUMF2, SUMO2, SUMO3, SUPT16H, SUPT5H, SVEP1, SYAP1, SYMPK, SYNCRIP, SYNGR2, TAB1, TAF10, TAF7, TAGLN, TAGLN2, TAGLN3, TALDO1, TAOK1, TARDBP, TARS1, TARS3, TATDN3, TAX1BP3, TBC1D13, TBCA, TBCB, TBCD, TBCE, TBL3, TBP, TBR1, TCEA1, TCEAL2, TCOF1, TCP1, TDP2, TELO2, TERF2IP, TES, TF, TFG, TFPI, TFRC, TGFB1, TGFB2, TGFBR3, TGFBRAP1, THADA, THBS1, THBS2, THG1L, THOC3, THOC6, THOP1, THUMPD1, TIGAR, TIMCC, TIMM8A, TIMP1, TIMP2, TIMP3, TIPRL, TJP1, TJP2, TKT, TLE1, TLN1, TLN2, TMA16, TMA7, TMED10, TMED4, TMED7, TMEM132A, TMEM132E, TMOD3, TMPO, TNC, TNFRSF21, TNPO1, TNPO3, TOLLIP, TOM1, TOMM20, TOMM22, TOP2B, TOR1AIP1, TOR1B, TP53I3, TPD52, TPD52L1, TPD52L2, TPI1, TPM1, TPM2, TPM3, TPM4, TPMT, TPP2, TPPP, TPR, TPST1, TPT1, TRA2A, TRA2B, TRAPPC2, TRAPPC2L, TRAPPC3, TRAPPC4, TRIM28, TRIP10, TRIP13, TRIR, TRMT11, TRMT112, TRMT61A, TRNT1, TSEN15, TSG101, TSLIG1, TSN, TSNAX, TSPAN14, TSPAN3, TSPAN6, TSR1, TTC1, TTC13, TTC38, TTLL12, TTYH3, TUBA1B, TUBA1C, TUBA3C, TUBA4A, TUBAL3, TUBB, TUBB2A, TUBB2B, TUBB3, TUBB4A, TUBB4B, TUBB6, TUBG1, TUBGCP2, TUBGCP3, TUFM, TWF1, TWF2, TXLNA, TXLNG, TXN, TXN2, TXNDC12, TXNDC16, TXNDC17, TXNDC5, TXNL1, TXNL4B, TXNRD1, TYMS, U2AF2, UBA1, UBA2, UBA3, UBA52, UBA6, UBE2C, UBE2D2, UBE2G1, UBE2G2, UBE2H, UBE2I, UBE2K, UBE2L3, UBE2M, UBE2N, UBE2NL, UBE2O, UBE2Q2, UBE2R2, UBE2S, UBE2T, UBE2V1, UBE2V2, UBE3A, UBE4A, UBE4B, UBFD1, UBL4A, UBLCP1, UBQLN2, UBR1, UBR4, UBXN1, UBXN7, UCHL1, UCHL3, UCHL5, UCK2, UFC1, UFD1, UFL1, UGDH, UGGT1, UGP2, ULBP2, ULBP3, UMPS, UNC119B, UNC45A, UPF1, UPF3B, UROD, USO1, USP10, USP11, USP14, USP15, USP39, USP4, USP47, USP5, USP7, USP9X, UTP25, UXS1, VAMP2, VAMP3, VAMP7, VAPA, VAPB, VARS1, VASN, VASP, VAT1, VAV2, VBP1, VCL, VCP, VIM, VLDLR, VPS26A, VPS26B, VPS26C, VPS28, VPS29, VPS35, VPS35L, VPS36, VPS37B, VPS37C, VPS4B, VPS51, VPS53, VRK1, VTA1, VTN, VWA1, WARS1, WASF2, WASHC2C, WASHC4, WASHC5, WDR1, WDR11, WDR12, WDR36, WDR4, WDR44, WDR45B, WDR48, WDR5, WDR73, WDR77, WDR82, WRNIP1, WTAP, XPNPEP1, XPNPEP3, XPO1, XPO4, XPO5, XPO7, XPOT, XRCC1, XRCC4, XRCC5, XRCC6, XRN1, XXYLT1, XYLT2, YARS1, YBX1, YBX3, YKT6, YPEL5, YWHAB, YWHAE, YWHAG, YWHAH, YWHAQ, YWHAZ, ZC3H15, ZCCHC8, ZFAND6, ZMAT2, ZNF207, ZNF512, ZNF638, ZNF706, ZPR1, ZW10, ZYX
Column: 41467_2022_33025_MOESM6_ESM.xlsx-Sheet1-Gene_Symbol
Caption: using Prism (GraphPad). Statistical analysis was performed with the two-tailed unpaired t-test (Figs. 2j–k; **3**)  Supplementary Data 3

Paper: PMC9468337 (part 1 of 5)
